Source: Rummagene, which extracts columns of genes from supplementary tables. Genes are given as human symbols even where the study used another organism, and not in the table's order.

Genes (2244): AAAS, AACS, AAK1, AAMP, AAR2, AATF, ABCB7, ABCC4, ABCD2, ABCD3, ABCE1, ABCF1, ABCF2, ABCF3, ABHD6, ABI3, ABT1, ACAA1, ACAA2, ACACA, ACAD9, ACAP1, ACAP2, ACAT1, ACBD3, ACD, ACIN1, ACLY, ACOT2, ACOT7, ACOT8, ACOT9, ACOX3, ACSF3, ACSL1, ACSL3, ACSL4, ACSL5, ACTB, ACTC1, ACTG1, ACTN4, ACY1, ACYP1, ADA, ADAM8, ADAP1, ADAR, ADD1, ADH5, ADK, ADNP, ADPGK, ADPRH, ADRM1, AGFG1, AGK, AGL, AGO1, AGO2, AGPS, AHCTF1, AHCY, AHSA1, AICDA, AIFM1, AIMP1, AIMP2, AIP, AK2, AKAP1, AKAP8, AKAP9, AKNA, AKT1, AKT2, ALDH18A1, ALDH5A1, ALDOA, ALDOC, ALG2, ALG6, ALG9, ALYREF, AMFR, ANAPC10, ANAPC5, ANLN, ANXA1, ANXA11, ANXA2, ANXA4, ANXA5, ANXA6, ANXA7, AP1B1, AP1G1, AP1G2, AP1M1, AP1S1, AP2A1, AP2A2, AP2B1, AP2M1, AP3B1, AP3D1, AP3M1, AP3S1, AP4S1, APEH, APEX1, API5, APMAP, APOB, APOBEC3H, APOO, AQR, ARAP1, ARCN1, ARF1, ARF4, ARF5, ARF6, ARFGEF1, ARFGEF2, ARHGAP30, ARHGAP45, ARID2, ARIH2, ARL1, ARL2, ARL3, ARL6IP5, ARL8B, ARMC1, ARMC6, ARMC8, ARMC9, ARPC2, ARPC3, ARPC4, ARPC5, ARPP19, ASB6, ASCC3, ASF1A, ASF1B, ASH2L, ASNS, ATAD2, ATG3, ATG4B, ATG7, ATM, ATOX1, ATP5ME, ATP5MF-PTCD1, ATP5MG, ATP5PD, ATP5PF, ATP5PO, ATP6AP2, ATP6V0A1, ATP6V1D, ATR, ATRIP, ATRX, ATXN10, ATXN2, AUP1, AURKA, AURKB, AUTS2, B3GALT4, BAG1, BAG2, BAG3, BAG4, BAG5, BAG6, BANF1, BASP1, BAX, BAZ1A, BAZ1B, BCAP31, BCAS2, BCAT1, BCAT2, BCCIP, BCL10, BCL2, BDH1, BET1, BICD2, BID, BIN3, BIRC5, BIRC6, BLM, BLMH, BLNK, BLVRB, BMS1, BOLA2, BOP1, BPNT1, BPTF, BRAT1, BRCC3, BRD2, BRD3, BRD4, BRD9, BST2, BTAF1, BTF3, BTK, BUB1B, BUB3, BUD23, BUD31, BZW1, BZW2, C12orf57, C1QBP, C6orf58, C9orf78, CAB39, CABIN1, CALM3, CALR, CALU, CAND1, CAP1, CAPZB, CARD9, CARF, CARM1, CASP2, CASP3, CASP8, CBL, CBR1, CBS, CBX1, CBX3, CBX5, CCAR1, CCAR2, CCDC137, CCDC51, CCDC59, CCDC6, CCM2, CCN6, CCNB1, CCNK, CCNL2, CCT6A, CCZ1B, CD22, CD27, CD2AP, CD320, CD37, CD44, CD47, CD48, CD70, CD79A, CD81, CD82, CD99, CDC16, CDC20, CDC23, CDC27, CDC37, CDC42, CDC5L, CDC73, CDCA5, CDK1, CDK13, CDK2, CDK4, CDK6, CDS2, CDV3, CEBPZ, CELF1, CELF2, CENPP, CENPT, CENPV, CEP170, CEPT1, CERT1, CFDP1, CHAF1A, CHCHD4, CHD1, CHD4, CHERP, CHID1, CHLSN, CHMP6, CHMP7, CHTOP, CHUK, CHURC1-FNTB, CIAO1, CIAO2B, CIC, CIP2A, CIRBP, CISD1, CIT, CIZ1, CKAP2, CKAP4, CKAP5, CKS1B, CKS2, CLASP2, CLIC1, CLIC4, CLINT1, CLIP2, CLMN, CLP1, CLPB, CLPP, CLPX, CLUH, CMC1, CMC2, CMTR1, CNBP, CNDP2, CNN2, CNOT1, CNOT2, CNOT3, CNOT4, CNOT6L, CNOT7, CNOT9, CNPY2, CNPY3, COA1, COA4, COA7, COASY, COG1, COG2, COG3, COG4, COG5, COMMD2, COMMD3-BMI1, COMT, COPA, COPB1, COPB2, COPE, COPG1, COPG2, COPS2, COPS4, COPS5, COPS6, COPS7B, COPS8, COPZ1, COQ6, COQ8A, COQ9, CORO7-PAM16, COTL1, COX15, COX5A, COX5B, CPNE1, CPNE3, CPSF1, CPSF2, CPSF3, CPSF4, CPSF6, CPSF7, CPT2, CR2, CRELD2, CRKL, CRLF3, CRTC2, CSDE1, CSE1L, CSK, CSN3, CSNK2B, CSRP1, CSTF1, CSTF2, CSTF3, CTBP1, CTCF, CTDP1, CTH, CTPS1, CTR9, CTSA, CTSD, CTSV, CTU1, CTU2, CUL1, CUL2, CUL3, CUL4A, CUL4B, CUL5, CUTA, CUTC, CWC27, CWF19L1, CXXC1, CXXC5, CYB5A, CYB5B, CYCS, CYFIP2, CZIB, DARS2, DAZAP1, DBNL, DBR1, DCAF1, DCAF7, DCAF8, DCAKD, DCK, DCP1A, DCP1B, DCPH1, DCPS, DCTD, DCTN1, DCTN2, DCTN4, DCUN1D1, DCUN1D5, DCXR, DDA1, DDB1, DDI2, DDOST, DDX1, DDX10, DDX17, DDX18, DDX20, DDX21, DDX23, DDX24, DDX27, DDX28, DDX31, DDX3X, DDX41, DDX42, DDX46, DDX47, DDX49, DDX5, DDX50, DDX51, DDX52, DDX54, DDX55, DDX56, DDX6, DECR1, DEK, DENR, DERA, DFFA, DFFB, DGCR8, DGKA, DGKD, DHFR, DHRS7, DHX15, DHX16, DHX29, DHX30, DHX33, DHX36, DHX37, DHX38, DHX8, DHX9, DIDO1, DIS3, DKC1, DLD, DLGAP4, DMAC2, DMXL1, DMXL2, DNA2, DNAAF10, DNM1L, DNM2, DNMBP, DNMT1, DNPEP, DNPH1, DOCK2, DOCK7, DOCK8, DOHH, DOK1, DOK3, DOT1L, DPH2, DPH5, DPM1, DPP3, DPP7, DPP9, DPY30, DR1, DRAP1, DRG1, DSN1, DSTN, DTD1, DTWD2, DUS3L, DUT, DYRK1A, EARS2, EBNA1BP2, ECD, ECH1, ECI1, ECPAS, ECSIT, EDC3, EDC4, EDF1, EDRF1, EEA1, EED, EEF1A1, EEF1B2, EEF1D, EEF1G, EEF2, EEFSEC, EFHD2, EFL1, EGLN1, EHD1, EHD4, EHMT1, EHMT2, EIF1, EIF1B, EIF2A, EIF2B4, EIF2D, EIF3A, EIF3B, EIF3C, EIF3D, EIF3E, EIF3F, EIF3G, EIF3H, EIF3I, EIF3J, EIF3K, EIF3L, EIF3M, EIF4G3, EIF5A, EIF5B, EIPR1, ELAVL1, ELF1, ELMO1, ELMO2, ELOA, ELOB, ELOC, ELP1, ELP2, ELP3, ELP5, EMC1, EMC2, EMC3, EMC8, EMD, EMG1, ENPP4, ENSA, ENY2, EP300, EP400, EPB41L2, EPN1, EPS15, ERAL1, ERAP1, ERAP2, ERCC1, ERCC3, ERH, ERI1, ERI3, ERLIN2, ERO1A, ERP29, ERP44, ESF1, ESYT1, ESYT2, ETFA, ETFB, ETHE1, ETS1, ETV6, EVL, EWSR1, EXOC1, EXOC2, EXOC3, EXOC4, EXOC7, EXOG, EXOSC9, EZH2, EZR, FABP5, FADD, FADS1, FADS2, FAF1, FAF2, FAHD1, FAM3C, FAM50A, FAR1, FAS, FBLL1, FBXO22, FBXW11, FCER2, FCF1, FCHO1, FDPS, FEN1, FERMT3, FGD3, FHIT, FHOD1, FIS1, FKBP11, FKBP2, FKBP3, FKBP4, FKBP5, FKBP8, FLII, FLNA, FLNB, FLOT1, FLOT2, FMNL1, FN1, FNBP1, FNTA, FOCAD, FOXK1, FOXP4, FRG1, FRYL, FSCN1, FTO, FUBP1, FUBP3, FUS, FXR1, FXR2, G3BP1, G3BP2, G6PD, GABPA, GAK, GALE, GALK1, GAMT, GANAB, GAR1, GATAD2B, GATB, GATM, GBF1, GCA, GCAT, GCDH, GCFC2, GCN1, GCSAM, GCSH, GDAP1, GEMIN4, GET4, GFM1, GFPT1, GGA2, GGA3, GGCT, GGH, GHDC, GID8, GINS3, GINS4, GIT1, GIT2, GLMN, GLOD4, GLRX3, GLRX5, GLTP, GLYR1, GMDS, GMFB, GMFG, GMIP, GMPPA, GMPPB, GNA13, GNAI2, GNAI3, GNAS, GNB1, GNE, GNL1, GNL3, GNPAT, GNPNAT1, GOLIM4, GON7, GOPC, GOSR1, GPALPP1, GPD2, GPN1, GPS1, GRAP, GRAP2, GRB2, GRHPR, GRIPAP1, GRN, GRSF1, GRWD1, GSDME, GSK3A, GSK3B, GSS, GSTCD, GSTK1, GSTO1, GSTP1, GSTZ1, GTF2B, GTF2H3, GTF2I, GTPBP4, GTSE1, GUF1, GYS1, H2AZ2, H3-3B, H3-7, HACD3, HACL2, HADHA, HADHB, HAGH, HAT1, HAUS4, HAUS8, HAX1, HBS1L, HCCS, HCFC1, HCLS1, HDAC1, HDAC2, HDGF, HDHD2, HDHD5, HDLBP, HECTD1, HELLS, HERC4, HEXB, HGH1, HGS, HIBCH, HINT1, HINT2, HIP1R, HK1, HK2, HLA-A, HLA-B, HLA-C, HLA-DMA, HLA-DPA1, HLA-DPB1, HLA-DQA1, HLA-DQA2, HLA-DQB1, HLA-DRA, HLA-DRB3, HLA-DRB5, HLTF, HMBS, HMGA1, HMGB1, HMGB2, HMGB3, HMMR, HMOX1, HMOX2, HMX3, HNRNPAB, HNRNPC, HNRNPD, HNRNPDL, HNRNPF, HNRNPH1, HNRNPK, HNRNPL, HNRNPM, HNRNPR, HNRNPU, HPDL, HPRT1, HPS6, HSBP1, HSD17B10, HSD17B4, HSDL2, HSF1, HSPA9, HSPB1, HTRA2, HTT, HUWE1, HVCN1, HYOU1, ICAM1, ICAM3, ID3, IDE, IDH3A, IDH3B, IDH3G, IDI1, IFI30, IFIT3, IFT27, IFT74, IGBP1, IKBIP, IKBKB, IKBKG, IKZF1, IKZF2, IKZF3, IL16, IL2RB, ILF2, ILF3, ILK, ILKAP, IMMT, IMP3, IMP4, IMPA1, INF2, ING5, INPP5D, INPPL1, INTS2, INTS8, INTS9, IP6K1, IPO11, IPO4, IPO5, IPO7, IPO8, IPO9, IQGAP2, IRAG2, IRF3, IRF4, IRF5, IRF8, IRGQ, ISCA2, ISG15, ISG20, ISOC1, ISOC2, IST1, ISY1, ITCH, ITGAL, ITGB2, ITPA, ITPR2, ITPR3, IVD, IVNS1ABP, IWS1, JAK1, JAK3, JUNB, KAT6A, KAT7, KCNN4, KDM1A, KDM2A, KDM3B, KDM4B, KEAP1, KHDC4, KHSRP, KIF11, KIF15, KIF22, KIF23, KIF2A, KIF2C, KIF4A, KIF5B, KLF16, KNOP1, KPNB1, KRI1, KRR1, KSR1, KTI12, KTN1, KYAT3, LACTB, LAMP1, LAMP2, LARP1, LARP4, LARP7, LAS1L, LASP1, LAT2, LBR, LCK, LDHA, LDHB, LEMD2, LENG9, LEO1, LETM1, LGMN, LIMA1, LIMD2, LIME1, LIMS1, LIN7C, LMAN1, LMAN2, LMNA, LMNB1, LMNB2, LONP1, LPIN1, LPXN, LRBA, LRCH1, LRCH3, LRCH4, LRRC20, LRWD1, LSG1, LSM1, LSM12, LSM2, LSM3, LSM4, LSM5, LSM7, LSM8, LSP1, LTN1, LTV1, LUC7L, LUZP1, LY75, LYAR, LYRM7, MACF1, MAGED2, MAGOHB, MALT1, MAP1S, MAP4, MAT2B, MATR3, MAVS, MBD1, MBD2, MBD3, MBNL1, MCCC1, MCCC2, MCFD2, MCM2, MCM3, MCM4, MCM5, MCM6, MCM7, MCMBP, MCTS1, MDC1, MDN1, ME2, MED11, MED14, MED20, MED25, MED30, MED8, MEMO1, MEPCE, MESD, METAP2, MFN2, MGAT1, MGMT, MIA2, MICOS13, MIDEAS, MIF, MIPEP, MKLN1, MLEC, MLH1, MMAB, MMS19, MOB1A, MOB3A, MOGS, MORC2, MORF4L1, MOV10, MPC1, MPDU1, MPG, MPHOSPH10, MPI, MPV17, MRE11, MRI1, MRM1, MRM3, MRPL27, MRPL39, MRPL42, MRPL45, MRPL58, MRPS17, MRPS22, MRPS7, MRTFA, MRTO4, MS4A1, MSH2, MSH3, MSH6, MSI2, MSTO1, MT-CO1, MT-CO2, MT-CYB, MTA1, MTA2, MTAP, MTCH2, MTDH, MTG1, MTHFD1, MTHFD1L, MTOR, MTPAP, MTPN, MTREX, MTX1, MTX2, MVK, MVP, MX1, MX2, MYCBP2, MYD88, MYG1, MYH14, MYH9, MYL6, MYO1E, MYO1G, MYO6, MYO9B, MZB1, MZT2B, NAA10, NAA15, NAA20, NAA25, NAA35, NAA50, NACA, NACC1, NAGK, NAMPT, NAP1L1, NASP, NAT10, NBAS, NCBP1, NCDN, NCF1, NCF2, NCLN, NCOA5, NCOR2, NDC1, NDE1, NDOR1, NDRG3, NDUFA10, NDUFA6, NDUFAF1, NDUFB10, NDUFB6, NDUFB9, NDUFS7, NDUFS8, NEDD4, NEDD8, NEK9, NELFA, NELFB, NELFE, NENF, NFIC, NFKB1, NFKB2, NFKBIE, NFS1, NFU1, NFX1, NFXL1, NFYA, NFYB, NGDN, NGLY1, NHEJ1, NHP2, NIP7, NIPBL, NIT1, NIT2, NKRF, NLE1, NMD3, NME2, NMI, NMRAL1, NMT1, NOA1, NOB1, NOC2L, NOC3L, NOC4L, NOL10, NOL11, NOL6, NOL8, NOL9, NOLC1, NOM1, NOMO2, NONO, NOP14, NOP16, NOP2, NOP53, NOP56, NOP58, NOP9, NOSIP, NPEPPS, NPLOC4, NPM1, NPM3, NR3C1, NRBF2, NRBP1, NRDC, NRP2, NSA2, NSD2, NSDHL, NSF, NSMCE4A, NSUN2, NSUN4, NSUN5, NT5C, NTMT1, NTPCR, NUBP1, NUBP2, NUCB1, NUCB2, NUCKS1, NUDC, NUDT21, NUDT4, NUDT5, NUDT9, NUFIP2, NUMA1, NUMB, NUP214, NUP35, NUP37, NUP43, NUP50, NUP54, NUP58, NUP62, NUP85, NUP88, NUP93, NUP98, NUTF2, NVL, NXF1, NXT2, OAS2, OAT, OGA, OGDH, OGFR, OGT, OLA1, OPA1, ORC1, ORC2, ORC3, ORC4, ORC5, ORC6, OSBP, OSTF1, OTUB1, OVCA2, OXA1L, OXSM, OXSR1, P4HA1, P4HB, PA2G4, PABPC1, PABPC4, PABPN1, PAF1, PAFAH1B1, PAIP1, PAK2, PAK4, PALD1, PALM2AKAP2, PANK4, PARG, PARK7, PARN, PARP1, PARP2, PARVB, PARVG, PASK, PATL1, PAX5, PBDC1, PBK, PBRM1, PCBP1, PCBP2, PCCA, PCCB, PCID2, PCLAF, PCM1, PCNA, PCNT, PDCD11, PDCD4, PDCD5, PDCD6, PDCL3, PDE12, PDIA3, PDIA4, PDIA5, PDIA6, PDPK1, PDPR, PDS5A, PDS5B, PDXK, PEA15, PEBP1, PEF1, PEG10, PELO, PELP1, PEPD, PES1, PEX14, PEX19, PFDN2, PFDN4, PFDN5, PFDN6, PGAM1, PGAM5, PGK1, PGM1, PGM2, PGM3, PGP, PHAX, PHB1, PHB2, PHF12, PHF3, PHF5A, PHF6, PHF8, PHGDH, PHIP, PHRF1, PIAS1, PIAS4, PIGS, PIGT, PIMREG, PIN1, PIN4, PINX1, PIR, PITPNA, PKN1, PLCG2, PLEC, PLEK, PLIN3, PLK1, PLRG1, PML, PMM2, PMPCB, PMS1, PMS2, PMVK, PNO1, PNPLA6, PNPO, PNPT1, POGZ, POLDIP3, POLE, POLR1C, POLR1D, POLR1E, POLR1F, POLR1G, POLR2B, POLR2C, POLR2D, POLR2E, POLR2F, POLR2G, POLR2I, POLR3A, POLR3B, POLR3D, POLR3E, POMP, PON2, POP1, POU2AF1, POU2F1, PPAN-P2RY11, PPIA, PPIB, PPID, PPIE, PPIF, PPIG, PPIH, PPIL1, PPIL2, PPIL3, PPIL4, PPIP5K2, PPM1A, PPM1F, PPM1G, PPME1, PPP1CA, PPP1CB, PPP1R18, PPP1R2, PPP2R1A, PPP3R1, PPP4C, PPP4R2, PPP5C, PPP6R1, PPP6R3, PPT1, PPTC7, PPWD1, PQBP1, PRAG1, PRCC, PRDM2, PRDX1, PRDX2, PRDX3, PRDX4, PRDX5, PRDX6, PREB, PREP, PREX1, PRKCSH, PRKDC, PRKRA, PRMT1, PRORP, PRPF19, PRPF3, PRPF31, PRPS1, PRPS2, PRRC1, PSIP1, PSMA2, PSMA4, PSMB8, PSMB9, PSMC3, PSMC3IP, PSMD1, PSMD2, PSMD3, PSMD4, PSMD5, PSMD6, PSMD7, PSMD8, PSME1, PSME2, PSME3, PSME3IP1, PSME4, PSMF1, PSMG1, PSMG2, PSMG3, PSPC1, PTBP1, PTBP3, PTCD3, PTGES2, PTH2, PTK2B, PTMA, PTPA, PTPN2, PTPRC, PUDP, PUF60, PUM1, PUM2, PUM3, PURA, PUS1, PUS7, PWP1, PWP2, PYCR2, PYGB, PYM1, QDPR, QSOX2, QTRT2, RAB10, RAB14, RAB18, RAB1A, RAB1B, RAB21, RAB27A, RAB2A, RAB35, RAB5A, RAB5C, RAB6A, RAB7A, RAB8A, RAB9A, RABEP2, RABL6, RAC1, RAC2, RACK1, RAD21, RAD50, RAF1, RALA, RALY, RAN, RANBP1, RAP1A, RAP1B, RAP1GDS1, RAP2B, RASA3, RAVER1, RBBP4, RBBP5, RBBP6, RBBP7, RBM10, RBM12, RBM12B, RBM14, RBM15, RBM17, RBM19, RBM22, RBM25, RBM26, RBM27, RBM28, RBM3, RBM33, RBM34, RBM39, RBM4, RBM42, RBM45, RBM47, RBM5, RBM6, RBM7, RBM8A, RBMX, RBP2, RBX1, RCC1, RCC1L, RCC2, RCCD1, RCL1, RCN1, RCN2, RCOR1, RDH11, RDH13, RDH14, RDX, REL, RELA, REPS1, RER1, REXO4, RFC1, RFC2, RFC3, RFC4, RFC5, RFTN1, RFX1, RGS10, RGS11, RGS14, RHOA, RHOG, RHOT1, RHOT2, RIC8A, RIF1, RIN3, RING1, RINT1, RIOK2, RIOX1, RIOX2, RMC1, RMDN3, RNASEH2B, RNF20, RNF213, RNF25, RNF40, RNPS1, RO60, ROCK1, ROCK2, RPA1, RPA2, RPAP1, RPAP3, RPE, RPF2, RPIA, RPL10, RPL11, RPL14, RPL15, RPL17, RPL18A, RPL19, RPL24, RPL26, RPL27A, RPL30, RPL32, RPL37A, RPL5, RPN1, RPN2, RPP30, RPP40, RPRD2, RPS15, RPS19BP1, RPS21, RPS4Y1, RPS5, RPSA, RPTOR, RRAGA, RRBP1, RRM1, RRP1, RRP12, RRP15, RRP1B, RRP7A, RRP8, RRS1, RSF1, RSL1D1, RSL24D1, RSU1, RTCA, RTCB, RTF1, RTF2, RTN4, RTRAF, RUFY1, RUNX3, SAAL1, SACM1L, SAE1, SAFB, SAFB2, SAMD1, SAMM50, SAP18, SAP30BP, SAR1A, SAR1B, SARNP, SARS2, SART3, SASH3, SBDS, SBF1, SBNO1, SCAF4, SCARB2, SCFD1, SCLY, SCO1, SCP2, SCRIB, SCRN1, SCRN2, SCYL1, SCYL2, SDF4, SDHA, SDHB, SEC11A, SEC13, SEC16A, SEC24C, SEC31A, SEC63, SELENOH, SELENOT, SENP3, SEPHS2, SEPTIN11, SEPTIN3, SEPTIN7, SEPTIN8, SERPINB6, SET, SETD3, SF3A1, SF3A2, SF3A3, SF3B1, SF3B2, SF3B3, SF3B4, SF3B5, SF3B6, SFPQ, SFXN1, SFXN2, SFXN4, SGPP1, SGTA, SH3BGRL3, SHC1, SHKBP1, SHOC2, SIK3, SIN3A, SIPA1, SKIC2, SKIC3, SKIC8, SKP1, SLBP, SLC12A7, SLC1A4, SLC25A15, SLC44A1, SLC4A1AP, SLIRP, SLMAP, SLTM, SMAP1, SMAP2, SMARCB1, SMARCD2, SMC1A, SMC2, SMC3, SMC4, SMC5, SMC6, SMG1, SMG8, SMG9, SMNDC1, SMU1, SMYD3, SMYD5, SND1, SNF8, SNIP1, SNRPA, SNRPD1, SNRPD2, SNRPD3, SNRPG, SNRPN, SNU13, SNW1, SNX1, SNX12, SNX17, SNX19, SNX2, SNX5, SNX6, SNX8, SOAT1, SON, SP100, SPAG1, SPAG5, SPAG7, SPAG9, SPAST, SPC24, SPCS1, SPCS2, SPEN, SPTBN1, SPTLC2, SRA1, SRBD1, SRC, SREK1, SRI, SRP14, SRP19, SRP54, SRP68, SRP72, SRPK1, SRPK2, SRPRA, SRPRB, SRRM1, SRRM2, SRRT, SRSF1, SRSF11, SRSF2, SRSF3, SRSF5, SRSF7, SRSF9, SSBP1, SSR3, SSRP1, SSU72, STAG1, STAG2, STAM2, STAT1, STAT2, STAT3, STAT5A, STAT6, STAU2, STIM1, STIM2, STIP1, STK10, STK24, STK26, STK4, STMN1, STOM, STRAP, STRBP, STRN, STRN3, STRN4, STT3A, STT3B, STUB1, STX12, STX7, SUCLA2, SUGP1, SUGP2, SUMF2, SUN1, SUN2, SUPT5H, SUPT6H, SUPV3L1, SURF2, SURF4, SURF6, SUZ12, SWAP70, SYAP1, SYK, SYMPK, SYNC, SYNM, SYNPO2, SYPL1, SYVN1, SZRD1, TACC1, TACC3, TACO1, TAF1, TAF15, TAF5, TAF6, TAF9, TAOK3, TAP1, TAP2, TAPBP, TBCA, TBCB, TBCD, TBCE, TBK1, TBL2, TBL3, TBX21, TCEA1, TCF20, TCF25, TCIRG1, TDRD3, TECR, TEFM, TELO2, TENT4B, TERF2, TES, TEX10, TEX264, TFAM, TFAP4, TFB2M, TFCP2, TFDP1, TFEB, TFG, TFRC, THADA, THEM4, THEM6, THOC1, THOC2, THOC3, THOC5, THOC6, THOC7, THOP1, THTPA, THYN1, TIAL1, TIGAR, TIMM10, TIMM13, TIMM23, TIMM29, TIMM44, TIMM50, TIMM8B, TIMM9, TIPIN, TIPRL, TKFC, TKT, TLK1, TLK2, TLN1, TM9SF4, TMA16, TMCC3, TMED2, TMED4, TMED5, TMED7-TICAM2, TMED8, TMED9, TMEM205, TMEM222, TMEM39B, TMF1, TMOD1, TMOD3, TMX1, TMX2, TMX3, TMX4, TNIK, TNIP1, TNPO1, TNPO2, TNPO3, TOE1, TOM1, TOMM20, TOMM22, TOMM34, TOMM40, TOMM6, TONSL, TOP1, TOP2A, TOP2B, TOR1AIP1, TOR3A, TOR4A, TP53RK, TPD52, TPD52L2, TPM3, TPM4, TPP1, TPP2, TPR, TPRKB, TPT1, TPX2, TRA2A, TRA2B, TRABD, TRAF1, TRAF2, TRAF4, TRAP1, TRAPPC14, TRAPPC2L, TRAPPC4, TRIM21, TRIM24, TRIM28, TRIP10, TRIP12, TRIP6, TRIR, TRIT1, TRMT1, TRMT1L, TRMT5, TRMT61A, TRNT1, TRRAP, TRUB1, TRUB2, TSC1, TSEN54, TSFM, TSLIG2, TSN, TSNAX, TSR1, TSR2, TSTD1, TTC1, TTC17, TTC27, TTC4, TTC9C, TTF1, TTI1, TTI2, TUBB, TUFM, TUT7, TWF1, TWF2, TXLNA, TXLNG, TXNL1, TXNRD1, TXNRD2, U2AF1, U2AF2, U2SURP, UAP1, UBA1, UBA3, UBA5, UBA6, UBAP2, UBE2A, UBE2C, UBE2D2, UBE2E1, UBE2I, UBE2K, UBE2M, UBE2N, UBE2O, UBE2T, UBE2Z, UBE3A, UBE4A, UBE4B, UBFD1, UBL4A, UBQLN2, UBR4, UBR5, UBR7, UBTF, UBXN1, UBXN4, UBXN7, UCHL1, UCHL3, UCHL5, UCK2, UFD1, UFL1, UFM1, UGDH, UHRF1, UHRF2, UIMC1, UMPS, UPF1, UPF2, UQCC2, UQCR10, UQCR11, UQCRB, UQCRC1, UQCRC2, UQCRH, UQCRQ, URB2, URM1, USO1, USP11, USP39, USP9X, UTP11, UTP15, UTP18, UTP20, UTP23, UTP25, UTP3, UTP4, UTP6, VAC14, VAPA, VASP, VAT1, VAV1, VAV2, VBP1, VCL, VDAC1, VDAC2, VDAC3, VEZF1, VMA12, VPS16, VPS25, VPS28, VPS29, VPS35, VPS4A, VPS4B, VPS50, VRK1, VSIR, VTA1, VWA8, WAC, WAS, WASHC2A, WBP11, WDFY4, WDHD1, WDR1, WDR12, WDR18, WDR26, WDR3, WDR33, WDR36, WDR4, WDR43, WDR46, WDR48, WDR5, WDR55, WDR6, WDR74, WDR75, WDR77, WDR82, WIPF1, WIPI2, WIZ, WNK1, XAB2, XPA, XPC, XPO1, XPO4, XPO5, XPO6, XPO7, XPOT, XRCC1, XRCC5, XRCC6, XRN2, YJU2, YKT6, YLPM1, YRDC, YTHDF3, ZBTB48, ZC3H4, ZC3H8, ZC3HC1, ZFR, ZMPSTE24, ZMYM3, ZNF706, ZNFX1, ZNHIT3, ZNRD2, ZPR1, ZW10, ZYX, ZZEF1
Column: BLOOD_BLD-2022-017839-mmc3.xlsx-volcano_MEC-id
Caption: Supplemental Table 3

Paper: PMC10646824 (part 1 of 5)
